Paper: PMC3367132
Gene lists read by software from the paper's tables and supplementary files (Rummagene). Names were converted to human gene symbols, whatever the organism studied; row order is not kept.

Column: v1.xml-Table_3-Gene_Symbol
Genes (7): BHMT, LGI1, CYP11A1, STAR, PIK3C2G, LHCGR, GPR141
